Paper: PMC9250073
Source: Rummagene, which extracts columns of genes from supplementary tables. Genes are given as human symbols even where the study used another organism, and not in the table's order.

Column: mmc1.xlsx-Table_S5-Table_S5_List_of_differential_expressed_genes_in_recurrence_vs_non-recurrence_in_stage_III_CRC
Caption: Multimedia component 1
Genes (662): KCTD1 GLIS3 TRPC6 PPP1R3G GGH RFLNB NOXO1 AMN ARID3B ADGRG2 SCG5 NFATC1 WNT10A GLP2R C1orf115 NAMPT USP51 PDGFA USP13 RUNDC3A SMAD3 SERPINA5 HIC2 CAP2 TBC1D4 SPATA12 GAR1 RUBCNL BCORL1 GHR AHRR ERRFI1 FERMT1 ADGRL3 CADM1 RAB37 HSD17B2 SCUBE1 ENTPD8 PCSK5 GRIK3 HSD17B6 SMC1A SRPK3 TIAM1 PLEKHS1 APOD FAT1 EGFR PTGES3L-AARSD1 LIPH CDC14A HDX MYH11 LMTK3 HAPLN1 RBPMS2 PF4 ARHGAP42 SEC14L1 IHH POP1 SLC7A6 NEDD4L SLC26A11 IL2RG DPEP1 RHOF ADAMTS3 S100A7 ITPKA ZNF670 TNMD ITPRID2 SGSM1 ZP3 ACTRT3 RAC3 NRGN TM4SF1 CLIC5 LHFPL7 C2orf72 GAA FOXP4 TSLP CLGN SPNS2 AOC3 KCTD12 MCAM ZNF563 TNFRSF6B ZNF737 SLC38A11 EPB41L1 GALNT6 LTK KMT5B HOXD1 C11orf24 LHFPL3 LAMC1 PTPN21 LRP2 ENGASE GINS4 APBB1 SPATA24 ZDBF2 INPP5D GLIS1 RDH5 THRB SLCO1A2 TCIM NEURL1 DSC2 TM7SF2 INSL5 LBX2 NKX2-2 ADAM28 SLC39A8 CLDN23 SCN3A THAP7 DSCAML1 ADAMTS9 IRF7 RCL1 ANGPT2 ADRA2B RIMKLB SLC15A1 GALNT16 PDGFD WNT5B ST6GALNAC6 TJP1 CFAP263 TTC28 ADHFE1 SLC2A10 VAT1L ISG20 SBK1 ETV7 ZNF362 GPX3 HOXC6 MT2A TNFRSF21 SCARA5 LANCL2 ADSS1 GABRR1 SPATA13 MBNL3 ARMC10 HIF3A ANK2 AHNAK LGALS2 FAXC TINCR ANKRD29 SULT2B1 CCDC183 TMOD1 EBI3 ALPI VSIR OXGR1 FGF9 TMT1A ENHO ARG2 PRRT1 PLAT TFPI SPRED1 PDK3 APOA1 TMEM35A NEB MAMDC2 F13A1 SCARA3 C11orf86 TRPM2 TM6SF2 CD14 A2M ACSL5 SYBU JAG2 ZNF396 MRC1 NR6A1 ZNF415 SETBP1 AKR7A3 CDYL2 MGAM GCNT3 GSN ERFE IL33R PDE9A RNF152 ABLIM3 EPHB2 VWA2 PDE4D TRIM40 CORO7-PAM16 PPIL2 PHLDB3 ATP6V1B1 HOXB13 DNALI1 ALDH3B2 SALL1 CD44 RND2 CYP2W1 GAREM1 UNC5C MAP1B KLK1 AXIN2 ESPNL EMX1 CTTNBP2 CPNE7 PXDN F2RL1 NHSL1 WWC2 VTN SEC14L5 TENT5A UPK1A PPP1R14C CLCF1 MYLK FAM174B ROR1 ANO5 TPST1 MND1 ZBTB46 IMPDH1 LY75-CD302 PXDC1 SSTR1 GRIK5 RFX6 LY75 TMEM252 IL6R TCF21 CA7 SLC7A2 BACH2 RGS9 SLC16A2 PI4KA CASD1 LMOD1 MAPK6 TMEM217 APBA1 GCAT NR5A2 RERG TFRC NME2 RNF43 ZNF596 SLC7A5 PRKG2 WNT4 P2RY14 ADGRV1 PHLDB2 KIF13B HOXD11 SMPD1 CHRFAM7A CLIC6 DAPK1 LUZP2 ENDOV PEG10 HOMER2 MT1F HOXD13 ACSL1 LRRC2 FRMD4B BRME1 DMBT1 RBP5 TMEM88 XKR9 NOCT MRPL1 BCAM CREB3L3 SLCO2A1 EPHA3 BACE2 PRKAA2 ERLN NDUFAF2 OTUB2 RGS5 PAICS RBM38 IRS1 ABI3BP EPHX4 AGR2 ATP10B FCN1 ZNF618 SCG2 VANGL2 AIF1L PPP4R1 IL20RA IFITM10 PRTG MSX2 CDKN2A KRT80 TRPV3 SMOX KCNMA1 CXCL2 PTN TSPAN3 TMCC3 EVX2 CCDC68 GCNT2 GSPT2 THBS4 CD300LB NPTXR CST3 PLCL2 TIGD7 SPOCD1 TF LRRC10B UCHL3 S100A1 SNAP29 INSM1 CRIPTO CNN1 AKR7L CDX2 VSTM5 FRAS1 LMTK1 EDA EDNRB SIGMAR1 FBN2 PLEKHG2 OBSL1 TCF7L1 DMXL2 NANOS3 IFFO2 ABCA8 SPINK5 COL27A1 CHGB RAPGEF3 MED15 FAM20C EPB41L4A NFATC2 SH3TC2 CKMT2 CDHR5 SPEG ITM2A HPN RAMP1 KIF21B SCN9A NR2F2 CCDC170 EBNA1BP2 OSR1 KCNJ16 ZDHHC14 CXCL3 CERS4 SLC16A14 CMSS1 ADAT2 ITGB3 CLDN8 MED12L SLC22A23 TNXB ZSWIM8 MTSS2 SLC4A8 SPON1 PALM KIF5C CBR3 PYROXD2 LPAR1 CENPH GAREM2 CD47 CIDEC SLAIN1 STOX2 CD46 PPP1R9A ARL14 DGKG CYP26B1 GPT2 UBE2L3 P2RX4 INPP1 CBX6 PTP4A1 FHDC1 KRT19 ADGRL2 UGT2A3 CXCL1 CYP27A1 MYC CEMIP PAG1 UST SGCE CCNG2 MT1E GSTA4 CD209 POU6F2 ITGA8 CD320 CSPG4 SRGAP1 TSPAN12 IMMP2L TMEM25 KCNQ1 SPTLC3 NID1 HHIP IGSF21 SPESP1 KIAA1549L TSPAN13 KLHDC1 OR51E2 CP NTMT1 GRIN2B COL4A6 SHISA3 MYH15 NTN1 SIDT2 CHST3 CACNA1F SLC38A4 IL6ST RBM24 TPBG TMEM139 SLC29A4 ABCA3 GFRA1 CCNO N4BP2 PLP2 OLFM1 CNNM4 CD1D VDAC3 CLU SULT1C4 PITX2 GRAMD1A SLC35E4 GNG2 SPAG1 CHGA TMEM82 ME3 PLCB4 FABP6 EPDR1 CRACD MIDN KRTAP13-2 SDSL NOVA1 F5 SEMA4G HMCN2 MYOCD REN KLHL22 TSEN2 PAPPA2 LGR4 TFF1 GFRA2 HOXD12 TPH1 ACTG2 LRP8 SLC7A4 CEACAM19 EBF4 CDON CCNYL1 CRKL DENND2A TSC22D2 ZNF536 FOXA2 ALDH1A1 RNF125 RAB3B SYNPO2 HOXD10 SLC27A3 FGGY RGL3 TXNRD2 MAPK12 GNG7 SCGN SLC15A2 ABLIM2 TP53INP2 SRPX2 EDIL3 ACHE IQCJ-SCHIP1 NAV2 STK32B REPS2 RET MFSD6L ASPNAT DCHS2 DES RDX F3 PPP6R3 APOB B3GNT7 PLLP KCNMB1 SMARCA1 TRPA1 SLC22A3 LRRC4 PAPLN TET1 SPIB RGS2 TTPA KLK13 OASL ARHGAP10 TRABD2B RIIAD1 DACT2 DIRAS1 WDR3 EPOR CHRNA7 LINGO1 RTN4IP1 GSTA1 GLDN FAM107B PNMA1 ZNF703 BMP2 LATS2 FHL1 SLC12A2 ABHD14A-ACY1 GATA4 DIPK1B GPSM1 CARD14 SYNGR1 PDZD4 RNF138 WFDC1 B4GALT1 NACAD MFAP5 TNS1 TBC1D9 TMEM100 CCNE1 OBSCN HDGFL3 ARRDC4 KIF1A NR3C1 SFRP1 NEBL ARNT2 RGPD6 HVCN1 CYP4X1 SERPINB9 CDC50B CIB2 ZBTB16 GFRA3 SAMD9 CITED2 SELENOP TRAF5 PLAAT2 FMOD PRIMA1 PDE1C PDZK1 NPIPA5 CDKN2B TMEM253 ASTN2 RSAD2 SEC24C CAB39L HABP2 MFNG DISP2 METTL27 ITGA7 OTOF HOXD9 MAPK7 RYR1 GIPC3

Column: mmc1.xlsx-Table_S7-Unnamed_5
Caption: Multimedia component 1
Genes (79): PLCL2 SLC7A6 LRRC10B SHISA3 RNF43 CCDC170 FHDC1 RCL1 HOXD9 ADAT2 ARMC10 PTPN21 TCF21 SPRED1 PLP2 SH3TC2 ASPNAT ALDH3B2 GINS4 TP53INP2 AXIN2 PDK3 GCNT2 CHRNA7 NAMPT NPIPA5 MYH15 NEBL CREB3L3 SCN3A CHRFAM7A KMT5B EBF4 CD46 TFRC EPDR1 NOVA1 TMEM252 CXCL2 SLC39A8 CCNE1 RUNDC3A RUBCNL AGR2 FAM107B CTTNBP2 IMMP2L PEG10 ATP10B TM4SF1 ANKRD29 ARG2 CRIPTO NEB PPP1R14C GLIS3 CD209 ARHGAP42 SEC14L5 PLEKHS1 AIF1L TRAF5 GRIN2B FERMT1 CBR3 CLIC5 KIF21B RIIAD1 SLC12A2 GALNT6 IL6ST CLCF1 TM7SF2 CASD1 SMOX TMEM82 CDKN2B GSPT2 ZNF737
